Paper: PMC2970578
Gene lists read by software from the paper's tables and supplementary files (Rummagene). Names were converted to human gene symbols, whatever the organism studied; row order is not kept.

Column: djq388.nxml--Gene
Caption: based on allele frequencies and effect sizes (odds ratios) reported in these original studies (**Table 1**)  Seven genomic loci associated with invasive breast cancer*FGFR2TOX3MAP3K1―FGF10LSP1
Genes (5): MAP3K1, FGF10, LSP1, FGFR2, TOX3
